Source: Rummagene, which extracts columns of genes from supplementary tables. Genes are given as human symbols even where the study used another organism, and not in the table's order.

Genes (190): HNMT, NAAA, ARHGAP42, CCNB1, AGXT2, PLG, MPEG1, AR, XDH, SLC13A5, FGL2, C11orf96, PGLYRP2, CLRN3, OIT3, SLC41A2, SLC9B2, C7, HHIP, ACADSB, SLC22A7, CENPW, CNTN3, CSRNP1, POU2AF3, SAMD5, RBMS3, CYP8B1, SYTL5, PHYHD1, ACMSD, GPAT3, SMIM14, ST6GAL2, BMPER, MASP1, GBP1, ALKAL2, ART4, NUF2, INMT, SPRYD4, HAO2, NTN4, CDCA3, SGO2, DEPDC7, SCN7A, ADGRG6, DEPDC1, CHML, GIPC2, NAMPT, DEPDC1B, STEAP4, CNDP1, SPTBN2, CAVIN2, TDRKH, MFSD2A, AVPR1A, ANLN, ILF2, PDK4, SMIM24, PDCD2L, ETS1, LILRB1, APOA5, GPC3, FMO2, FTCD, PTGR1, FIGNL1, SLC1A2, MCC, ZNF600, CPED1, LDHD, NUDT6, EGR1, TTC36, TSLP, REEP6, TOMM40L, HMGCS2, DTL, NAP1L5, TM6SF2, RMI2, UPB1, MS4A6A, HELLS, CCDC3, PPP1R3B, BCAT1, ZNF385B, ASPM, EDIL3, ADRA1A, ATOH8, SMAD9, PRR11, ZNF320, ERRFI1, ANGPTL6, GPLD1, SLC25A15, HEPACAM, ANGPTL3, RIPOR3, RUNDC3B, TRPM8, CTHRC1, GAS2L3, ANGPTL1, ZNF260, CLTRN, DHTKD1, SLC28A1, PTPRB, CDCA5, AADAT, CYGB, A1BG, B3GNT5, CENPK, MRPS23, GBA3, C1orf162, TLCD1, TUSC1, ATAD2, SRD5A2, SLC25A18, NFIC, GLYAT, NOSTRIN, MS4A7, GPT2, CDCA7, SLC25A25, SEC14L2, GJB2, UGP2, DNALI1, TGFBR3, BCO2, ETFRF1, TMT1B, ACSM2B, SORL1, THRSP, IVD, ADAMTS13, RNF125, HOGA1, LRG1, PPIL1, NFKBIZ, BEX2, PGAP4, LRRK2, RSPO3, UHRF1, DNAJC25, TRIM71, DCAF13, TIGD2, SACK1D, ITGA9, MYLK, CCDC34, TMEM192, SLC25A47, CXCL14, LIFR, UBE2T, SMIM19, MOGAT2, NPW, ADH4, AMDHD1, DMGDH, ACSM2A, TLCD4, ITGA2, METTL21A, FLVCR1, PGM5
Column: 41419_2021_3626_MOESM7_ESM.xlsx-DEG_noncanceroustissue_VS_cance-Gene
Caption: Supplement Materials and Methods-Additional file 7 GSE84402

Paper: PMC8024300
